Paper: PMC8058565
Source: Rummagene, which extracts columns of genes from supplementary tables. Genes are given as human symbols even where the study used another organism, and not in the table's order.

Column: main.nxml--Gene_Name
Caption: 1, 19 genes in calcium pathway (Table 2), and 28 genes in cAMP pathway (**Table 3**)  Demethylation of 5mCpG in Promoter Regions of cAMP Signaling GenesChromosomeRAC3MAPK8PTCH1ADCY51.23E+08GLI342184839PPP1CB28793684GNAS58888560CACNA1D53493469GRIN2AMAPK121867333GABBR2CREB528776194GRIN3BCACNA1C-AS1VAV21.34E+08ABCC4PDE4D59215742ROCK2ADCY145574683ADCY424334404DRD5P2ADRB1GIPR45669075RELAAFDNBADATP1A3GRIN2C74854901
Genes (26): ATP1A3, GNAS, MAPK8, GIPR, GRIN2A, RAC3, ABCC4, BAD, ROCK2, VAV2, GRIN3B, RELA, ADCY4, CREB5, MAPK1, ADCY5, PTCH1, ADRB1, AFDN, PDE4D, GRIN2C, CACNA1D, ADCY1, GABBR2, GLI3, PPP1CB

Column: mmc1.xlsx-S3_4h_vs_Ethanol_DMR_result_hyp-Gene_name
Caption: All hypomethylated data of WGBS from 25HC3S versus vehicle
Genes (1521): IMP3, ATP1A3, ZNF487, TM9SF3, IRAK3, RASL11A, SERPINB9, IL12A, CAMK4, HPCAL1, HMX2, ADCY1, CDK20, TP53I11, GCGR, CRYL1, KCNK4, ZNF689, ADAMTS19, WHRN, SNX29, KLHL17, P4HA3, ISM2, MCU, PLEKHM2, GRK1, RAB11FIP3, NUDT14, VAMP3, ZNF682, LUZP2, BAZ1A, ARHGAP32, SYT15, CAPN14, SLC22A5, SNAPC1, PNO1, LRRC4B, ZNF141, B3GALNT2, DTX4, CDK9, HDGF, RIMS2, SCART1, CHML, TSC22D2, MYO1E, RGS17, H3C11, KIFBP, FOXA2, NUMBL, ILKAP, ADRA1D, NT5C, DNER, RER1, DOCK7, GRIN2C, TBKBP1, SLC30A4, PRIMA1, LMX1B, PRDM16, EIPR1, COL5A1, CLDN7, PITPNM3, ABLIM2, MAX, SOX21, NUP50, FNDC10, CAV2, H2AC16, PRDM6, IKZF1, APPL1, EPHA4, TSC2, LEMD1, PHF3, COL11A1, POLR1D, CDC34, SLFN5, ITGA11, CNOT6, MACF1, TMEM14B, ARHGAP45, CCDC57, POMGNT1, DGKD, TTL, DNAJB1, SNX25, PTPRU, CDC42EP1, ELF4, MYO5C, UTP4, ARFGEF3, ABR, PPP1R1A, HYI, ADGRB1, DDX60, POU6F1, ZNF662, DXO, CREB5, ASIC2, PITPNA, PRKG1, IFT43, PAX3, MFRP, SESN1, ADCY5, HSF4, TRAF7, HDGFL3, ANKRD65, DEAF1, GRB10, UBTF, NME2, RAP1GAP2, FAM217B, KIF26A, NOS1AP, ADRA2C, TRIM13, ATL1, ATP6V0A2, GNG7, STK38L, HDAC7, NAALADL2, TECR, DIO3, RIPOR1, TNK2, UNKL, MEGF9, INTS10, SCRIB, GFPT2, PLCH1, HCN1, TMEM62, KCNC4, AFDN, SNAP23, FAM78A, PARP16, MOB3C, SMAP2, FAM89A, JAZF1, PXMP2, RBFOX3, JUP, CLHC1, EMILIN1, PCDHGB2, JAK1, DUSP9, PRDX6, TLL1, CCDC177, PCSK1N, DENND5B, ZDHHC21, MYCBP2, CILP2, PCDHGA7, L1CAM, CATSPERG, KLHL35, RRP7A, ANKRD16, ZNF595, TTC6, GAREM1, SLCO5A1, KCNJ5, VPS9D1, CREB3L1, DDX43, TRIM45, FEM1C, SLC25A48, WT1, TENM3, C13orf46, MME, TBX2, SNRNP48, MCHR2, WDR87, SUSD2, LARP1B, ARID5B, BEND5, CCDC106, EPM2A, ZNF511, VIPR1, CTNNA2, DMGDH, WASF1, FGF9, COMP, LRIG1, ARL6IP4, NCKAP1, BRSK2, NAB2, WIPI1, FOXF2, URB2, ADRA1B, HTRA1, TET1, SMC6, C11orf96, TUB, MICA, ATP5MJ, REV1, DPF3, PTPN18, HMGXB4, SHROOM2, TTI2, CYB561, CD24, FLYWCH1, TMEM98, EVC, WDR53, TDRD7, FAM13B, CSRNP3, ANKRD11, EFNB2, RAG1, KDM4C, AGBL1, CPZ, RSPO1, CABP1, GJA3, FJX1, CBLN2, PCDHGB1, LRRC8B, HAPLN2, DNAAF2, TPTE, RAPH1, TCF7, CYRIB, FAM86B1, TMEM120A, PCDHGA5, KCNIP3, SMIM32, SERPINB6, PLPP1, LRP6, SKI, KCNU1, FLT1, FAM110B, PCDHGB5, OBSCN, POLE4, SLK, NOG, SERPINB5, DOK4, SORBS1, CDH18, SPIRE2, YRDC, MFAP2, TJP1, SPINT1, OOEP, AGAP2, BMI1, SALL1, DNAJC1, UCN, SRRM3, CTNNBIP1, ARL15, ELMO1, EIF4ENIF1, MKNK1, DPYSL2, MYH10, CHD7, GNAQ, RHCE, ABCA4, NRXN1, NETO2, PAX8, MRGPRF, SCN1B, PCDHGA10, ERBIN, FOXE1, CACNA1C, PCDHGA1, ZNF236, SLC20A1, C7orf57, TAPT1, PTPRD, GINM1, ANO7, PRKN, TBC1D9B, COL24A1, MISP3, MTCL2, SEMA5A, IL18R1, SMOX, PEX10, PARVB, PITX2, TPTEP2-CSNK1E, INTU, MORC4, WDCP, ATL2, NPW, PWWP2B, BTN1A1, HNRNPLL, TRPM4, TXLNG, MRPL37, LHX2, TMEM278, HESX1, POLH, LARP6, ECE1, SOCS1, ACSL4, BRD9, IMMP2L, CDC40, SPRY1, BCCIP, PTPRE, NECAB2, SNX27, ACTG1, GABBR2, CPVL, SYT3, NALF1, EIF4EBP1, ZNF296, XPR1, PSMG4, NKAIN2, FBXO48, TMEM176B, KCTD11, FOXI3, ADAM33, SLC2A1, FBLIM1, H2BC15, DACT1, SMAGP, OXR1, LMNB2, FNIP2, DGKZ, KPNA1, TLCD5, KCNK15, C1orf122, ZNF35, ARRDC2, TBCD, MTURN, LGALS3, DRAXIN, HOATZ, ZNF598, P2RY6, TSR3, SEC14L6, RAB3IP, FGF19, CHST8, FAM120B, TMEM163, DAZAP2, TSNARE1, DLGAP1, CORO2B, PCNA, SLC4A4, NACC2, BMP8B, FBXO31, ADCY4, ISL1, SEL1L2, PAX2, GNG4, CELSR2, COMMD3-BMI1, AKTIP, MYCL, C17orf100, CDYL2, TIGD5, ROBO3, POFUT2, FAM229A, FAM131B, PCDH15, PTPRO, SQSTM1, CACNB2, ANTKMT, PER3, GAS6, TNXB, CHADL, GDAP1, UBXN2A, GAREM2, RBMS1, DSC2, C2orf72, NME1-NME2, FOXG1, NUAK1, TIPARP, CD38, LMF1, UNC79, GPANK1, NR1D2, GNAT1, AKR1B1, TMSB15A, MDGA1, SLC38A4, DTX2, SPOPL, LARGE2, TMEM61, RNF126, PPP2R2C, KCNAB1, NOC2L, DICER1, SPG7, NTHL1, ASAP2, BCAS4, GRB14, C21orf58, MFSD1, ARK2N, GATA4, DNAH3, FUT8, ACTL6A, FBXL16, ZIC5, CYP1A1, RFX8, ZNF511-PRAP1, RFX3, MTMR4, UBAC2, POLE, ASPSCR1, PAWR, GLI4, SUMO3, SCFD2, CNTN5, ECHDC2, GRIN3B, TMEM187, SDCBP, GNA15, UBE2E3, ACHE, GNPTG, TMEM176A, BTBD9, CPNE4, TREX2, EFCC1, GOLGA3, EEF1D, ARID1B, C7orf25, EGFL7, AIFM3, GOLM1, ZC3H18, ASB1, FHAD1, RAI1, ZZEF1, CDKL1, MCAM, CFAP97, ONECUT1, EFCAB13, HIRA, TMPRSS15, SHOC2, TMEM150A, PCDHGA3, KAT8, LRFN5, PPM1J, ERN1, COLEC12, SNCA, PPP2R2B, HECTD4, HECW1, MRPL40, JAKMIP1, RFTN1, TMPRSS12, HCFC1, LIME1, CYTH3, WBP1, SLC35E4, SEMA6D, SYT6, DAZAP1, KRABD1, PCDHGB4, PAK1IP1, NR4A3, GSE1, TMEM200A, ARHGAP44, CRHR1, SLC22A3, TMEM255B, MAN2A2, ARMC7, METTL21A, TBC1D14, BCL11A, ZFYVE28, SPTB, TRIL, TAFA5, PTGDS, NRG1, C1QTNF1, PDGFB, RELA, TPPP2, ZNF423, CYB5R2, VSTM2L, MICALL1, EMILIN2, ACAP1, TMEM178A, FBP1, DNAJC25-GNG10, ARID1A, MYL11, VANGL2, MGLL, VPS13D, PRSS23, SCAF4, RAVER2, FABP3, RB1, ADCYAP1R1, TEKT3, GTF2A1, CBX8, ZBTB12, TFAP2A, SLC2A4RG, RGS9, CSNK1E, TMEM52, ANKRD9, CEP170B, FOXO6, FBXW4, B4GALT6, SIM1, RUNX3, FBXO34, RALA, PRKCE, GFPT1, YJU2B, MBD1, EPHA7, VCX, VMA21, STX1B, ALDH1L2, NPFFR1, TMC1, RAB3GAP2, GTF2H5, CBX7, PTPRM, LBX2, PPP1R13L, L3MBTL1, SLC16A9, CKB, ARK2C, KCNQ2, KLF12, MELTF, STRN4, RAP2A, PROSER2, RELL1, EPHB1, RAB11FIP4, SDC2, MBOAT2, SLC35F1, BHMT, AKAP8, MYH14, C2CD4B, EPHA5, ABCB9, SMU1, HOXA13, RALGDS, TRHDE, NOX4, ZNF804B, GNAS, HMGB3, KBTBD2, NFIX, DNMT3B, FN3KRP, SNX33, TMOD1, WDR5, ZNF671, PROKR1, C22orf39, G3BP1, ST20-MTHFS, TEAD1, SFRP4, ABCC4, LRRC49, SF3B2, EFEMP1, NRBP1, SBF1, PPP1CB, NDRG4, TGFB3, AKAP8L, CARHSP1, LRRC31, PCBP3, ADAMTS17, GUCY1B1, REN, TMEM223, MTDH, MFSD12, FBXO27, ONECUT3, MAPK8, NEK6, EPS8, ZNF513, EPS8L2, ANK1, KIFC2, RUNX2, PHF21B, LRPAP1, PSMA7, ZNF391, AFF2, NLGN1, EBF3, ARHGAP22, PROB1, PDE3B, PNMA2, CYYR1, AKAIN1, ZNF48, PRR5L, WASF3, ZNF718, RMI2, SAMD5, TAF1, CCDC85C, PRMT6, POMT1, MSRB3, ZMYM5, PRTFDC1, BRINP1, TVP23C, MYZAP, MTTP, MMP24OS, EHMT1, ELF2, DISC1, IGFBP3, MACO1, HLA-F, DSP, CDS2, DUSP7, FEZF1, NTF3, CTNNA3, ACAP2, C14orf132, IRX3, EXPH5, NKX2-5, SSH1, APC2, SIX2, MEF2C, ANGPT1, TFEB, MUC2, RUNX1, AGBL4, HES3, DTNB, MNMIP1, TMCC3, RAB31, CTXN1, PHACTR2, JPH1, GNA11, NKX6-1, TNS1, ZNF420, RIMBP2, DNAJC21, BBX, PCDHGA8, KDM2B, SS18L1, CCDC183, ITPKB, CACNA1H, CHST7, ARHGAP6, FBXL17, TMEM50B, OPRD1, RNF103-CHMP3, PRCC, MSANTD3, SUPT3H, HK2, CBFA2T3, HES2, PARD3, POU3F1, TIAM2, POU3F3, EPHA3, EEF1AKMT4-ECE2, CARS2, OPN3, MAPK13, SULT1A1, C14orf39, RCOR2, OAZ1, ATOX1, TRPM3, MGA, RORB, MAP4K5, RALYL, PIM3, SMOC1, CACNA2D1, SFI1, BAHCC1, CADPS, IGFBP7, BRD1, TTLL8, PIP4K2A, CNRIP1, UBE3C, EPHB2, DPYSL4, C1QTNF5, SGK3, SZT2, CDH23, BCS1L, COMMD10, ADGRL3, LRRFIP2, DIO2, PLEKHG4B, SORCS2, PMM1, CASP5, FOXP1, ZNF106, ABCD3, TOX, PNPLA7, CABCOCO1, LBH, BRI3, SLC1A2, ARTN, DAPK3, DCC, CCM2L, SPAG16, ZCCHC14, ASCL2, CD8B, CLVS2, ADAMTS8, GRIK4, TLE4, SLC8A3, DLL1, CADM1, HAUS7, EPDR1, PAX6, CEP170, ITSN2, PDP1, TVP23C-CDRT4, CAMSAP3, PTPRN2, AZIN2, FBXO2, MAP6, GPR78, EXD3, MAP4K1, CIMIP2C, CACNG8, SYCP2, WDR86, ANKLE2, CAMSAP2, EXOC4, TULP3, ELOA, SPEG, BAD, AGO1, SERTAD4, TMEM63C, RNF144A, GXYLT1, TENM1, GRIK5, PALD1, ANKRD45, ARHGEF16, DEXI, ADAM29, FAM110C, CASD1, SIAH2, SPIRE1, KANSL1, SKIL, PACS2, HOXC13, MMS19, PAXIP1, NKIRAS1, MAGI1, ESPN, NEURL2, CEP57L1, CMTM3, JAM3, FAM234B, TENT4A, DENND5A, TXNDC17, HVCN1, GRM8, SV2A, ANLN, SHANK1, ITGB2, SLC10A7, BRF1, POGLUT3, PCNT, SLAIN1, SFRP5, GARNL3, OSCP1, ZNF331, AMT, SMCHD1, IRF2BP2, CYB5R5, NOTUM, METRN, PCDHGB6, HRAS, PJA2, CTBP1, MFSD2B, HRH1, PLCH2, CYFIP1, CD14, CACNA1D, ARHGAP27, DYRK1A, PACRG, HOXD8, TERT, SLC7A7, DNM1, USP13, ZBTB2, PCDHGB3, SCAND3, HSPA1B, TMEM116, ARHGEF4, ACTG2, IL1RAPL1, TNFRSF19, OAF, ZNF746, LMX1A, RRAD, SYT9, ZNF555, MATCAP2, ZCCHC12, FBXO45, OSBPL1A, GPR137, PANK1, PNMT, TMEM86A, ARIH1, KCNB1, PLCL2, CASKIN2, ITGA9, MRPL41, SOX8, SYNCRIP, FBXL20, NPAS3, TTC7B, RTKN, ZNF611, HDAC3, RTBDN, GLI3, PDCD7, EXOC2, B3GLCT, CFAP46, HLA-A, NOTO, CCDC88C, NFYB, ERP29, FOXJ1, IGFBPL1, DCK, IQSEC2, CUEDC1, MAPK1, SAMD3, PASK, UROS, FBXO44, TEX261, SNTB2, MYRFL, MID2, HOXA9, CAMTA1, TMEM179B, SBNO2, TMEM229B, GPR161, PELI2, RELL2, TUBA1C, OR2A5, CSNK2B, CHN2, CCNQ, GAS7, BMAL1, ACADS, LRRC7, SMIM24, CLMP, TMEM80, FBXL8, ZNF512B, BBIP1, ATP5F1D, EGLN1, RNF103, MORN1, LINC02210-CRHR1, IGSF9B, TSPAN8, CACNA1A, FOXA1, UBQLN2, NDRG2, NPTX1, FOXQ1, NALCN, ABCA2, IL17REL, HOXB7, PRKCG, HES1, ANKRD53, NADK, SKOR1, USP39, GRIN2A, SNORC, TRANK1, PLCD1, MED14, DLGAP2, SAMD11, GNG10, SNCAIP, STK3, NOL4L, VWA1, ERBB4, ZXDB, ZNF639, LAYN, EDNRB, TEX30, MACIR, DAO, KY, RAB35, ZFP36L2, ACOXL, MN1, NTMT1, DNAH6, EVC2, IRF2, FBN2, CIITA, OSTM1, MAFB, TMEM181, MATCAP1, CLEC14A, ARHGAP23, MAGI2, WASHC1, ATP6V0E2, PRKCD, ARL8A, CDK14, FCHO1, CHRFAM7A, NLRX1, ANKRD36B, ZNF257, ZDHHC11, CYP7B1, PDGFA, CA8, FZD8, COBL, POLR2E, NR2E1, LYPD6, KRT72, KIF13A, MAP1LC3B, MAP4K4, CTSA, DUSP8, DRG1, ARF4, AK3, CBLN3, SHC3, TAFA2, ZDHHC22, VSTM4, ZBTB7A, CAMK2N2, MEST, DERA, SLC52A3, CYP11A1, BICDL2, TH, TUBB6, KLHL34, EMP2, GPC1, ZNF276, FOXK2, ADGRB2, IFT54, GRAMD1B, ZFHX3, AMPH, ITIH6, GPM6B, SLC19A1, SF3A2, PTCH1, LMO1, SYT5, CCDC85A, GRWD1, FNDC3B, CFAP99, PRDM13, GTPBP4, EFNB1, C4orf50, NDUFAF6, HSPA12B, ZNRF2, ADGRA1, DNAI3, KCNH5, CFAP74, GSG1L2, HS1BP3, DMTN, TNNI2, COL20A1, STK32B, LTBP2, PCDHGA9, GRIN2D, LRRC8C, PGAM5, RETREG1, HCN2, HTR1B, ALX4, ETV6, HECTD2, CACHD1, GMNN, VANGL1, HIPK3, XPO5, PPP1R7, PFKFB3, NEMP1, MTHFD1L, SPACA6, BCDIN3D, ABHD6, PRPSAP1, LDLRAD4, CDH2, TNFRSF11A, ELAPOR2, WDR90, EIF4B, A4GALT, TAF6L, KIAA0753, ROCK2, PTHLH, AMMECR1, MGAT4C, RAPGEF2, SZRD1, TWIST2, TMEM200B, HIVEP1, P2RY8, THNSL2, SMTNL2, GATA6, PRR5, MAGEA4, PCSK6, MCOLN3, KHNYN, GSTP1, SLX4, MST1R, UBTD1, TRPM6, CHRM3, CDCA7L, EPB41L4A, KISS1, PRTG, PPP1R3G, CDC42EP4, TLE3, THEM6, NTN3, CASZ1, TCF25, LIMCH1, TAF5L, OTUD4, BMPER, CYP2W1, USP1, SFMBT2, TSC22D1, LAP3, HDAC2, KCNQ1, ADRB1, RAC3, VGLL4, CCNE2, WHR1, IGFBP5, SESTD1, ARID2, MYCBPAP, MUC12, SERAC1, SOX13, PCYOX1L, ZNF638, INPP4B, KRT19, MACROD2, PLEKHH1, TRIM65, MBNL1, ZFTRAF1, FIGNL1, CAPN2, BBS5, PTP4A2, NCKAP5, C9orf50, NKX1-2, LNX2, KAZN, PDE4D, PAXX, ABCD1, ATRNL1, MTHFD2, RBM26, HS3ST5, EFNA2, GTF3A, KDF1, THAP3, INSR, LRRC4C, APLF, RAP1GAP, IRF5, DRAP1, DNASE1, SMARCA2, TPM1, POU6F2, PIWIL1, MEDAG, PCDHGA6, UBE3A, GP1BB, MIXL1, DPYD, ZNF808, MMP21, COL16A1, SYNJ1, FGF14, PKD1L1, FBXO42, TMEM178B, CDKN2D, HPS6, GIPR, CROCC2, SYN2, TUBGCP2, JOSD2, CFAP144, SPON2, COXFA4L2, TMEM121, GADD45B, MOV10, GEN1, PCDHGA2, TPH2, HOXD13, VAV2, TSEN54, IKZF2, FBXO46, COL9A2, TNRC6A, STAG2, SLC41A2, SLC47A1, EHD3, FOXO3, KCNH2, DEK, ZXDC, FBH1, CPNE7, CHFR, CRMP1, CFAP92, NBPF26, FOXD3, TIMM13, DHRSX, FGF12, ABCA3, POTEF, SSR1, CKAP4, MIER3, LHX1, SH2B2, PAPLN, FAM120C, RHCG, CFAP91, FKRP, ARHGDIA, MAP3K9, DDX60L, TBC1D9, CHST2, FKBP1B, ATP9A, ZYX, ZNF142, TSSK3, IL1RAPL2, HABP4, HIP1R, PTPN2, ZSCAN12, TBX1, KIF26B, GALNT9, BHLHE22, FAM171A2, CHST15, BEST4, CRK, RASA3, NRIP3, CLCN5, EMILIN3, TPST1, SMIM1, GCOM1, ALKAL2, CCSER2, NIN, ZNF644, RIPPLY3, PPP4R4, PCDHGA4, KLHL29, CYP4F22, APBA2, TMEM132D, KCP, LRRC45, NDUFB2, TBC1D16, MBD3, CYB5D2, C2, FDX1, SLC27A6, C6orf52, MOB1B, GPR143, PATZ1, PDE1B, ZNF441, PLD5, VLDLR, ING1, GPX1, SHISAL2A, GAD1, MYLIP, GPX7, FOXL2NB, CAMKK2, MAPK10, CAMKV, PPP1R16B, ASPNAT, KLRG2, SPHK1, FAM81A, EXOC6B, HOOK2, HNRNPR, APPBP2, PDXK, FKBP5, WIPF3, KHK, ZNF503, INO80B, SDCCAG8, ATG4C, SLC35D2, TAFA4, BEGAIN, PRDM11, BCAP31, NCOA1, POLDIP3, ZDHHC14, GPR137B, FAM163A, WNT9A, GRM1, PSMG2, SSBP3, AK2, COL15A1, PLEKHJ1, KCNS2, FHOD3, ROR2, RRBP1, NPTX2, RCC2, PPP2R5C, ADAM22, DCAF4, MTUS2, C11orf68, LMTK3, ITPRID2, PDIK1L, JSRP1, COL18A1, ZMYM4, CNTNAP5, MTA1, IRS2, MAST2, PLXDC2, AGT, INPP5E, FOXD4L3, ZC3H12B

Column: mmc1.xlsx-S3_4h_vs_Ethanol_DMR_Hypo_promo-ENSG00000002330
Caption: All hypomethylated data of WGBS from 25HC3S versus vehicle
Genes (1408): MARF1, ZNF48, MIXL1, TMEM120A, IGFLR1, TOX, EXOC4, AMT, SPART, SLC20A1, FN3KRP, SLC22A3, ACAP2, CBLN2, COL1A1, TMEM200A, FBXL20, TACC3, FOXK2, SLCO2B1, OVCH1, IGFBP3, NTHL1, MSANTD3, MRPL40, RRAD, BRI3, KAZN, STRN4, EIF4EBP1, MSH6, CCNE2, ZFR, DNAH3, SHE, TUB, FMNL1, TIPARP, WDR86, URB2, C4orf50, ZNF487, GNPTG, APPBP2, ADRA2C, FAM131B, GRIN2C, SYT5, C2, EIF4ENIF1, TSNARE1, ARHGEF16, MSH5, ZNF808, TMEM176A, DICER1, GLI4, COLEC12, LRFN5, TNS2, PNCK, SLC8A2, KLHL17, RASGEF1C, CUL5, EPM2A, UBTF, CIMAP1D, ARMC7, ING1, PAX2, SLC2A11, HPCAL1, BCL11A, MID2, GRWD1, SKIL, ALX3, HVCN1, POLDIP3, ST8SIA1, ERP29, ITGB2, ZNF689, ALMS1, SNAP23, ARK2N, FAAH, EVC2, PLCD1, CACNA1A, CYP46A1, CD72, SNX33, DBN1, IL18R1, WNT9A, PDZRN3, STK38L, LY6E, ZNF662, PASK, FGFR2, CORO2B, NKAIN2, TEAD1, MVB12B, WNK2, TMEM98, LRRC7, SALL1, SDCBP, AMPD2, RUNX2, HES1, ZFR2, APPL1, CCDC40, DAPK3, GIPR, CARS2, EFHD1, ATP8A2, MED24, FKRP, HDIP1, CCDC159, EBF3, SERAC1, KCTD18, DDX60, WASF1, TTC6, VPS9D1, COL16A1, FAM149B1, GCOM1, SGK3, RBM34, COX15, CMSS1, LBH, ALDH1A2, CGNL1, ZNF827, ATG4D, RRM2B, DTNB, KHNYN, KIF1A, KLC4, TAPT1, KIFC2, CCDC88C, HABP4, PAXIP1, ARHGEF4, ZNF142, TBC1D14, DDX54, FNDC11, TRIM13, FIGNL1, MGAT4C, ADAM22, NT5C, MAPK8, LIMCH1, TPO, NTF3, RSPO4, MXRA7, RTL6, SLCO5A1, CFAP45, ZNF644, SLC25A34, ALKAL2, UBE2D3, EHMT1, EFHC1, ASIC5, ENTPD1, PALD1, EML2, SHC3, CAMKV, GLRX3, GLI3, EVC, APC2, TXNDC17, MAGEB17, BRD7, ISL1, GUCY1B1, PARVB, POMGNT1, TRIM45, C1QTNF1, PRKCD, EFR3A, WASF3, OSCP1, RGS6, LAP3, SLC1A2, ZNF521, RER1, ZNF410, HCN1, CNDP2, SLFN5, PRSS56, SULT4A1, SV2A, KCNS2, ALG5, TSC2, MTMR4, CASD1, EIF4G2, TMEM50B, LRRC8B, SIRPD, TFEB, ATP9A, RHOG, P2RX2, AHCY, TMEM176B, ATL1, DNM1, SAMD11, HECTD4, GPSM2, FBXO31, NDRG2, SLC35G3, TRAF7, ASB1, IL1R1, CDYL2, PTPN18, ZFP36L2, HELZ2, ADAMTS4, HOXB7, CDC34, WT1, AKR1B1, DEDD, CMTM8, PRIMA1, ESPN, ATL2, CHRNA7, NR4A3, TAF5L, CACNA1H, AFDN, NIN, RHCE, PHLDA3, MATCAP1, CDH2, PTCH1, KIF13A, TNFRSF19, VPS53, ANKLE2, DPYSL4, PES1, TMEM80, CTBP1, PANK1, EFCC1, ESRP2, FBH1, ATXN2L, RAI1, ZNF639, TVP23C-CDRT4, MFNG, PRTG, TGFBR3, RFX5, DSP, ZFYVE28, CBLN3, MORN1, NPFFR1, RPS6KL1, NOS1AP, SORBS1, NDRG4, CHST8, NUP50, PINX1, CCNQ, DCTN4, PLEKHH1, OTUD3, FHAD1, HBG1, GFPT1, CFAP97, MBD3, TMEM150A, HAND2, HOXD8, THNSL2, RHBDF2, RPL22L1, VWA8, CATSPER2, ROCK2, IL18BP, PTF1A, RNF103-CHMP3, TH, ELF2, CYTH3, PRKAR1B, ZCCHC17, ESR1, SKP1, PAWR, MOV10L1, MPPED1, NETO2, SLC5A11, SLC35E4, CASKIN2, SLK, ATP6V0E2, PLXDC1, TLCD5, PTPRD, INTS9, ASAP2, MPP7, PCDHAC2, FBXO2, GPR137B, GNAQ, SNRPA, GNG5B, G3BP1, PKD1, PRDM16, FAM81A, LARGE2, KLHL35, CUEDC1, HMGB3, EPS8L2, USP27X, CHML, SLC14A1, MMP24OS, MED18, PLAGL2, PER3, RPP40, TM9SF3, ZNF35, SGSM2, NOTUM, AADAT, SKOR1, CEND1, LMF1, CPLX3, TIGD5, FBXW2, CEP57L1, BCL6, EFCAB13, SLC35D2, VAT1, ROBO3, LNX2, SOX8, CD24, PRSS54, METTL22, HSPG2, PSMG2, MFSD1, ZNF502, ADCY4, CAMTA1, ALDH3A2, IL31RA, MLLT11, COL9A2, C6orf52, APLP2, CDON, SH3TC1, ZNF511, MAPK1, CDK2, MACROD2, TRPM1, CWC15, RALA, DAZAP1, FAM120B, FBXO27, ST20-MTHFS, ZYX, IRX1, OBSCN, LYPD6, SLC30A4, LTBP4, NUP62, MBD1, CAMKK2, DDX6, TLE4, EPDR1, PMEPA1, PVR, MTURN, SPINT1, LHFPL4, SMARCA2, KBTBD2, ST6GAL2, PNMA2, RGS9, HABP2, DUSP7, CBX7, ZFP82, ACSL5, CD7, ZC3H18, CNRIP1, ARK2C, CACNG8, IL23R, DOP1B, PAK1IP1, KRT73, ROR2, CXCL12, SYT15, KHK, CDK9, SNRPD3, SERGEF, PRKG1, ZNF512B, USP13, COL5A1, UNC13A, CYTIP, PDGFB, SUSD2, FOXJ1, PFKFB4, TMEM132C, SMOC1, NOX4, GRIK3, POLR1D, TUBGCP5, BCCIP, EFR3B, CALML4, NAB2, APBA2, BRD1, MFSD12, SBF1, TMEM259, RABGEF1, GDAP1, ZIC5, LRP1, SCN1B, NACC2, BEND5, RELA, ALDH1L2, SKI, RIPOR2, TUBGCP2, ABCD3, GMNN, NUP98, INSR, ZNF513, ANLN, PITPNA, CTSA, WBP2, SFXN5, ITPKB, PEX14, MAPKAP1, CRYL1, ECE1, SLC35F1, SNX27, COBL, P2RY6, SNTB2, ISG20L2, TBX2, CYB5R5, FES, BANP, RIMS2, NUDT14, MSRB3, FOXD3, CCDC183, ATRNL1, OSTM1, PRELID3A, MLNR, TMEM62, DGKZ, MYCBPAP, SEC63, CDC40, TSPAN17, NDN, PRKCE, MAX, DOK4, LHX2, AGL, SRCIN1, C7orf25, CYP1A1, CD8B, UBN2, PGAM5, BMP8B, LOC124906010, POR, ATXN2, NRN1L, PIK3R2, B3GALNT2, ARHGAP22, KLHL13, PXYLP1, NPLOC4, WDR59, SLC25A48, POLE4, CAV2, TIMELESS, ABR, DERA, FOXA1, BMAL1, NADK, FSD1, MGLL, KCNH2, TMEM52, GPR161, GCGR, ZMAT4, INTS11, RANGRF, TFAP2A, EPB41, BCL2L1, GOLGA8A, RPUSD3, NFYB, ANKRD11, KCNK4, CLTRN, ADAMTS19, TSEN54, RALGDS, OOEP, NCBP1, CDS2, SMCHD1, PLEKHM2, CACNA1D, ELOA, ZNF385D, DIO3, ELAPOR2, NFIX, POLE, ANOS1, NKAIN4, ADGRB2, DEFA5, C1QC, CFAP54, GAD1, LARP6, HTT, EFEMP1, HMHB1, CLINT1, RAF1, MAN2A2, HECW1, FOXP1, PCNA, SPINDOC, KCNC4, SPMIP6, NBEAL2, PVRIG, TDRD10, LRP6, MTDH, SIM1, ISM2, VASH1, RSF1, FBXO48, SNCAIP, SYT6, RUNX1, POLR2E, HRH1, SPOCK1, ZNF106, TCF25, FANCD2, PPP6R1, PAPLN, RBFOX1, MST1R, CEP131, SPRY1, SOX11, DRAP1, TMEM179B, ULK1, RASL11A, NLRX1, ARHGAP27, GPR107, PARP8, UBE2A, FUT8, TGFB3, IGFBP5, CYB5D2, RAC3, ARR3, METTL21A, ARF4, SSBP3, HDAC2, NDE1, GRN, SUPT20HL1, DACT1, VPS13D, DXO, DDX43, MAP3K9, ZAP70, EDNRB, CCDC106, DUSP15, LAMTOR1, RELL2, GOLGA3, CACNB2, CHST15, ZMYND10, CKB, MOB1B, HESX1, MFAP2, CLEC18B, TCP11, TTLL9, WIPI1, RAPH1, ZMYM1, KCNT1, PNPLA7, SHISAL2A, FANCL, NANOS3, PHETA2, CYFIP1, DENND10, KCNQ1, AZIN2, IFITM3, RNF144A, SPTB, RCOR2, FAM13B, CFAP46, RAPGEF2, PTGDS, PPP2R2C, DNMT3B, ERBIN, CLVS2, COPE, DHRS11, C14orf132, WBP1, KLHL34, SPG7, UQCR11, CCDC194, SAMD13, CREB5, EEF1D, MAP4K1, CCDC68, PLXNC1, NALF1, MYO15A, TMEM268, MBNL1, C7orf57, CLUH, PIWIL1, DTX4, ZNF41, ADAMTS17, PRR5, ARL6IP4, TEX261, PTPRQ, FLYWCH1, MAP4K5, GRIN3B, ANO7, METRN, CFAP144, RAB31, ATP6V1B1, TVP23C, REV1, CEP170, NECAB2, CNTN5, PRMT6, TBCD, PAQR8, SHROOM2, ADGRD2, MED14, SUMO3, ANK1, NDUFB2, SCGB3A1, AKAP8, ZNF236, MTHFD1L, PRDX6, SMIM24, MISP3, GJA3, NTN3, RTKN, ZNF778, SIT1, ALLC, CLCN5, SHOC2, BOP1, DAO, UNKL, ITPRID2, SESN1, TMEM14B, BCS1L, TBC1D9B, IGF2BP1, CC2D1A, ACADS, SCAF4, PWWP3A, CYB561, HSF4, LMTK3, CXCL17, SPOPL, ETV5, BMI1, CCDC92B, NPW, L1CAM, HDAC3, ASPSCR1, OTUB1, SLC41A2, SLC67A1, COL20A1, PHAX, TCF7, ATP2A1, SMARCD2, MYZAP, VGLL1, GSTP1, MMS19, ENDOV, CAPN14, SQSTM1, NRBP1, HCFC1, RFTN1, MZF1, SLC33A2, DDR1, EIF5, C11orf68, SAMD5, TLCD3A, RFX3, KIFBP, TUBB6, SMAP2, PTP4A2, TAFA4, CEP164, TRIM65, C13orf46, MIER3, DEK, CYTH1, C21orf58, SLC16A9, FNDC10, SYT3, ZMYM4, YJU2B, MGA, SCRIB, ABTB2, AKAP9, LSM5, PTHLH, HMBS, FOXL3, MAPKBP1, EGLN1, IKBKG, CCDC85C, ABCC4, HS1BP3, KCNN3, GNA11, VGLL4, UBE3C, GABBR2, PDXK, TMUB2, SS18, KIF26A, ARPC1A, LHX3, ANGPT1, MACIR, RUNX3, ABCA2, PWWP2B, CALD1, ALPP, VSTM2B, AFF2, G6PD, CSNK2B, DCK, CBX8, SMTNL2, ANKRD16, SORBS3, PACRG, NRIP3, PXMP2, MGAT3, GPANK1, CFAP99, DGKD, DLGAP1, PNMT, INTU, TMEM116, SPEG, CDK20, GRM8, CPA1, ZNF423, PROKR1, PPP1R16B, DNASE1, INTS10, SLAIN1, ARHGDIA, PMM1, CDH23, NF1, AQP12A, GTF3A, DLGAP2, DSC2, OAF, DNAJC21, ZCCHC14, ARFGEF3, MCU, LHX1, PPP1CB, CLDN12, ZDHHC22, SEMA6D, EPHA4, SF3A2, S100PBP, CCDC146, NPTX2, FAM120C, PTPN11, PHLDB2, SERPINB9, PRSS22, LBX2, NOG, HOXA9, TECPR1, SPIRE1, IKZF2, USP39, RNF103, ADCK2, PLXNB1, KIAA0586, NRG1, FLT4, CIMIP2C, TTI2, RNF126, TNFRSF11A, UBE2E3, CLDN7, LGR6, TNNI3, NLGN1, NUMBL, VPS52, CLBA1, ADGRB1, MTUS2, EIF3E, OAZ1, PXN, CTC1, VIPR1, MAGEB18, FHOD3, OTUD4, PLEKHJ1, UBXN4, ACTG1, ELMO1, EXOC2, TTLL8, AP1G2, GADD45B, CELSR2, VPS26C, AGAP1, HLA-F, POGLUT3, CFAP74, OGFR, DPYSL2, CORO7, AIFM3, DCAF4, SGCE, SAPCD1, RNASE4, TRPV1, GRB10, ANKRD45, TMOD1, POFUT2, PCSK1N, GXYLT2, ZNF141, GPC1, ARTN, PAXX, SLC22A5, PDP1, PDIK1L, OR1S1, SNCA, CORO7-PAM16, APLF, WNT7A, MLF1, VAV2, AGFG1, ADRB1, PACS2, SGTB, GTF2H5, FBN2, PPP1R37, MYOF, CDK14, PATZ1, DENND5B, LSP1, EPB41L4A, SYCP2, RBFOX3, CAMSAP2, MDGA1, PPP2R5C, SPDYE3, SESTD1, BAHCC1, SLC7A7, WHRN, ECRG4, ATP2C2, FBXL16, JOSD2, DSCAML1, IRF2BP2, ABCA3, FAM78A, MRFAP1L2, PLD3, GTF2H2C, SLC18A2, SPON2, SAMD3, ATG4C, MTA1, GATA6, CANX, SYNCRIP, DUSP8, ADCY5, SH2B2, ZFTRAF1, L3MBTL1, PRDM11, CSNK1E, SDCCAG8, FAM229A, CRMP1, CAMK1, ADRB3, VAMP3, LARP1B, EPB41L3, SLC25A35, ARRDC2, IL17RD, TP53I11, FAABTP, ZNF511-PRAP1, FAM86B1, DCDC2C, TSLIG1, HHAT, RGPD8, KANSL1, MCM7, TAFA5, ARHGEF17, MRPL2, SF3B2, KCNA3, AUH, LMX1A, MYH14, TINAG, FOXM1, SLC4A4, CYP2S1, SYNJ1, PAX8, SLCO3A1, B4GALT6, CRHR1, NNMT, IL12A, DNAH6, CASZ1, GEN1, RIOK1, DHX36, TPM1, NR2E1, TTI1, MAP6, MYO15B, TBC1D9, POLR3B, TEX30, PTCHD1, PCDH15, JAM3, PPP1R7, KRT19, GAREM2, PMEL, TMEM61, FOXA2, FBP1, PTK7, AK2, GBE1, FAM107B, RNF213, FBXO44, COQ8B, MFSD2B, CACHD1, SLC8A3, DENND3, RMDN3, ARHGAP45, PPP1R12C, NEMP1, CCM2L, CPAMD8, BRSK2, HDGFL2, TSR3, ZNRF2, PHF3, GYS1, KDF1, GLRA2, PMM2, DNAJB1, DNAJB8, C1orf122, GSG1L, WHR1, SBNO2, RAP1GAP, CAMSAP3, MRM1, ZDHHC11, IRS2, ABHD6, DTX2, NFATC3, NPTX1, SPHK1, HAPLN3, MAP1LC3B, IRF5, RINL, RNF113B, TJP1, PTPRE, FBXO34, ZNF331, GCM1, MBOAT2, TESMIN, GRK1, KCTD11, AKAIN1, PCNT, CDK10, PCDH1, SIGIRR, GRB14, QTRT1, JUP, RPRD1A, TENT4A, LRRC26, SMAGP, FNIP2, BBIP1, ARIH1, PRAMEF1, PNKP, TTN, HIPK3, SAMD4B, ADGRA1, PLCL2, EFNB2, ADCY1, GTPBP6, TULP3, CDKL1, FMN2, NEURL2, RNASEH2C, CCDC57, LRRFIP2, OSBPL1A, CFAP251, PTPN6, LRIG1, HOATZ, NFKBID, M1AP, KLF2, CILP2, DUSP4, COXFA4L2, PEX10, NRG2, CPZ, SETD6, KCNQ2, ACSBG1, NTM, ZXDC, NOL3, CMTM3, UBE3A, PTPRN2, TMEM86A, NOP14, MOB3C, PRAMEF11, TSPAN15, ZACN, RAB11FIP4, HRAS, MEST, REN, POU6F2, FAM135B, DEAF1, CYB5R2, EFNA5, P4HA3, FZR1, HDAC7, ATP5F1D, TRPM2, JSRP1, NME2, EPHB2, ZNF420, ABLIM2, CNTNAP5, ANTKMT, UROS, ETV6, GNAS, KCNMA1, DGKI, DYRK1A, HK2, ATP8A1, NPDC1, SS18L1, GPR137, SNX25, RAB11FIP3, PLAA, CDCA7L, PDE4D, MYCBP2, OXR1, ARID1B, CFAP206, TSC22D2, RAVER2, SFMBT2, PIPOX, FOXO3, RIPOR1, INTS6, FBXO42, DEXI, PFKM, ANKRD9, TMEM187, GAL3ST4, GRK4, AHNAK2, PSMA7, CBS, TAFA2, TNK2, GNB5, MFSD2A, RSPO1, SPACA6, C1orf141, DNAJC1, TMC1, SLC2A4RG, TIMM13, ITPKC, AGAP3, TRAPPC11, VANGL1, ZNF276, RPA2, PPP1R3G, ATP1A3, FRMD5, EPB41L5, PLPP4, CEP170B, SNX29, POU3F3, NCOA1, WDR53, ULBP1, KITLG, SLC9D1, DIABLO, GAREM1, QPCT, DLK1, ARVCF, SP100, FABP3, GRIN2A, BRD9, SEPTIN9, TMEM121, AGO1, C2orf72, EHD3, SOX13, RBM26, PAICS, PLCG2, WDCP, BAZ2A, FBXL17, GRAMD1B, MEGF9, ANG, SPIRE2, CHD4, NRDC, HYI, SPDYE5, SZRD1, POLH, BCAP31, ANXA13, NOC2L, WDR55, HIRA, PCSK6, PLD5, BEGAIN, JAKMIP1, RAB21, TBKBP1, DUX4, MNMIP1, AKNA, CDC42EP4, ATXN7L3, ACHE, TRPM7, AEBP1, ERFE, SCN8A, PARP16, GPHN, TWIST2, LIMK1, KCNH5, ACAP1, NR1D2, ZNF623, MICALL1, ACOXL, SFRP5, GRIK4, GXYLT1, PRR5L, NEK6, GOLM1, AKTIP, NEXN, MAP4K4, THAP3, TMPRSS12, LAYN, SSR1, TSC22D1, RAB35

Column: mmc2.docx-0-Gene_name
Caption: SupplementalTables S1 to S5
Genes (9): DUSP8, MAPK1, BAD, PRDX6, DUSP7, PPARGC1A, CREB5, FAS, GAPDH

Column: mmc2.docx-3-Gene_Symbol
Caption: SupplementalTables S1 to S5
Genes (26): SKIL, IL11, SERPINE1, HBEGF, SOCS2, DDIT3, TNS1, CREB5, THBS1, FSTL3, TCIM, CCN1, CYP24A1, PMAIP1, KLF5, ANKRD1, ICAM1, C11orf96, CXCL2, KRTAP3-1, ATF3, AKAP12, EDN1, DUSP1, BIRC3, UBASH3B

Column: mmc2.docx-4-Gene_Symbol
Caption: SupplementalTables S1 to S5
Genes (53): ALAD, TMT1A, P2RY8, AGTR1, FMC1, SPTLC3, PAQR8, MSMO1, NCMAP, ADH6, VAV3, RAB11FIP4, HMGCS1, NAP1L5, PAQR9, SLCO4C1, IDI1, HMGCR, TAB3, TNFSF10, POU2AF1, SOWAHA, MAP2K6, TMEM170B, MVK, SLCO2B1, CYB5B, FABP1, ID4, SORBS2, PLA2G12B, EHHADH, PRLR, TUBB8, ZNF385B, MAT1A, KANK4, KLB, RALGPS1, CYP51A1, ELOVL6, SCN1A, FDFT1, RHOBTB1, PLPPR1, ID3, PNPLA3, SEC16B, SQLE, PCSK9, FRMD3, CELSR2, KLLN
